Paper: PMC9371970 (part 3 of 3)
Gene lists read by software from the paper's tables and supplementary files (Rummagene). Names were converted to human gene symbols, whatever the organism studied; row order is not kept.

Column: 41587_2022_1302_MOESM8_ESM.xlsx-ANOVA_significant-ENSG
Caption: cells. Scale bar, 20 μm b, Automated LMD of whole cells and nuclei into 38**4**  Proteins differentially regulated across nucleus classes based on ANOVA analysis with a permutation-based FDR < 0.05
Genes (450): BAZ2A, RBM28, NOC4L, ACSL3, PDLIM4, QARS1, DIAPH1, SSRP1, PALLD, TCERG1, H1-0, PBK, ESYT1, CKAP4, PAICS, MAK16, NIFK, EIF3G, EEF1A1, CCT5, SP100, SNRNP27, HSPD1, NNMT, MYH9, KIF23, CPSF1, NCAPG, EIF3H, NOP2, M6PR, CTPS1, FANCD2, APOE, DKC1, PAPSS1, SEPTIN9, DHCR7, DIABLO, NOP53, TLN1, PHB1, MAGED2, MKI67, MAP1B, UTP6, H1-2, CCDC137, IQGAP1, ATL1, SLX4, WDR18, PDCD11, GAR1, SMC3, AURKB, TMED10, SRRT, UGDH, B3GAT3, HNRNPF, CDC73, SRM, KRT18, MYL6, MCM7, SNRPA1, COPG1, LMAN2, AGPS, GTF2B, RACGAP1, PRKDC, H1-10, NONO, DDB2, IRF2BP1, SNU13, PABPC4, ADNP, DDOST, POLR1C, ATP5ME, FDXR, FDFT1, TK1, CKB, MCM4, EFTUD2, KIF22, RRP9, UBE4A, PPIB, H2BC12, RPS4X, DRAP1, PCMT1, FLNA, P4HB, STMN1, NOL8, COX6C, SHCBP1, FASN, DDX3X, NCAPD2, SNRNP70, UQCRC2, RFC2, RECQL, C11orf98, TMEM97, NUCLEOLIN, SERPINC1, GALNT2, KPNA2, KRT8, LDHB, SYNGR2, DHRS2, PWWP2A, COPA, RRBP1, P4HA2, WDR12, DHX15, HSP90B1, NOP14, MSN, LMNA, SF3B1, ATP1A1, DDX1, RBMXL1, ACAT1, FAM50A, MTHFD1, TOP2A, DNMT1, POLR3A, P3H1, DHX29, ACTN1, HADHB, FLG, SMARCD1, SPTBN1, CMAS, PRDX1, RPS8, COPB1, INCENP, GTF2I, ITGA3, DAZAP1, ACTN4, SMU1, C19orf53, HADHA, NECTIN2, RBM12, PRKAA1, CS, EZHIP, NUSAP1, NRDC, GTF2E2, KDM2A, AHNAK, WDHD1, XRCC5, NAMPT, MBD3, FLNC, PLEC, PSIP1, MAD2L1, CHCHD3, USP36, CDCA8, RAN, UBAP2L, FARSB, TP53BP1, VDAC3, NSUN2, SEPTIN7, GTF3C5, CENPF, TUBB6, MYBBP1A, POLR2H, PFDN2, U2AF2, DDB1, COL1A1, AK1, DDX54, MOV10, DUS3L, MCM2, OCIAD1, PPP3R1, DDX18, H1-1, ATP5F1B, ARGLU1, SRSF7, TOMM20, SART1, VDAC2, PNN, RPS11, ARL2, PHB2, KIF2C, ACLY, PPP1R21, ECT2, ADAR, RPS7, CHTF18, GOT2, DHX9, TPM2, TCEA1, HLTF, PRIM1, SNRPA, EIF4G2, RPLP0, MDH2, CEP76, IFI16, EXOC5, RSL1D1, ORC1, TUBA4A, RPS19, HAT1, ACAA2, RRS1, HSDL2, TIMELESS, FHL2, ARCN1, CSTF1, UBTF, PNO1, SUGP2, APEX1, IKBIP, NOL6, SIN3A, MTPN, DUSP3, HSPA5, CAPZA1, HSPA9, SFPQ, PDIA3, LRPPRC, AGL, ATAD3A, TXNDC17, DHX36, TIMCC, SMARCA2, ARPC4, ATAD2, TFRC, LRRC59, ADSL, GFM1, GPATCH4, NR2C2, USP42, EXOSC6, CLTC, METTL1, CFDP1, NUP35, DLAT, HIP1R, XPO5, CHD4, ANXA5, H2AC21, ARVCF, TERF2, MCM3, DYNC1H1, CTDSPL2, H2BC26, HNRNPA3, HEATR1, RPS6, YBX1, THRAP3, RAC1, RAB6A, CORO1C, NDUFB3, PHGDH, GLS, RBM7, DIS3, CCND2, SNAP29, RNPS1, CDC20, IDH3A, NPM1, PPME1, RPS3, RNMT, SAMHD1, SMC2, GPHN, FUBP1, NRF1, PPP1R13L, UBA1, NME1, SMTN, TUFM, AP2A1, KLC2, RBM6, CDH2, UTP18, PSPC1, TKT, CSDE1, GMPPB, TXNDC5, ATP5F1A, ATP5PO, CLP1, PODXL, SSR1, ATP5F1C, GPATCH11, PRDX5, CMBL, SERBP1, SND1, NNT, IMPDH2, NFIB, SUPT16H, PARP1, SMC1B, SLC7A5, MCM6, H2AX, FYTTD1, ATP6V1A, RRP12, MORF4L2, SPTAN1, DARS1, CCN1, NUP210, CEBPZ, PABPC1, PAPSS2, CMTM6, PRDX4, HSD17B4, DDX21, IARS1, COL12A1, PGRMC1, NCKAP1, RAB11B, STOML2, VDAC1, PPIE, NCBP3, DDX27, MTREX, DDX47, DSN1, G6PD, ENO1, OAT, OIP5, HSPE1, ANXA2, EIF3B, HK1, EXOSC10, TUBA1A, CAP1, PGD, RRM2B, ITGB1, SMC4, DDX52, PCNA, DDX5, RRP1B, NAE1, PES1, S100A10, USP39, COPB2, DNTTIP2, IGF2R, ACTBL2, CCAR2, NCAPH, FTSJ3, VIM, BMS1, ANLN, POLR2A, NOP58, TOP3A, AIMP1, IRF2BPL, HMGCS1, MRPL44, RPN1, SGPL1, EIF3L, XRCC6, SEPTIN2, RRM2, UTP20, MLEC, MCM5, ARHGEF2, MYO1C, EXOSC4, POP7, TPX2, GTF3C1, SEC24C, MACROH2A1, CTNNA1, RAB35, ARFGAP1, CUL4B, POLR2K, NES, MEPCE, YES1, NUF2
